Source: Rummagene, which extracts columns of genes from supplementary tables. Genes are given as human symbols even where the study used another organism, and not in the table's order.

Genes (1702): SSBP2, CNTN3, SYNC, GLRA1, ASB6, ASXL3, FRYL, RNF185, NRIP1, MRPS6, HSPA8, MKRN2OS, MED12L, BIRC6, REV1, TTC3, UBR3, SEC61A2, HPRT1, TMEM178B, TMEM170B, SGTA, CHL1, SATB2, NDUFC2, ASCC3, DGKB, PHYHIP, CPAP, TTC14, CFLAR, PKM, ACSS3, NPIPA2, SHROOM3, RPS21, BAZ2B, FBXL15, SLC6A13, PDE4B, SNTG2, PRPF19, HEBP1, DDX17, TAF11, EIF1AY, MRPL57, DLGAP2, HACD4, SCRG1, P2RY14, PSMA7, ARHGEF4, PTPN14, ZNF789, IBTK, PIANP, ZDHHC11, ZNF292, SMARCA2, TCP10L, PDC, IST1, UBE2E2, SHISA6, KCNC2, UQCRH, ZCCHC14, GRM1, CTDNEP1, COX19, ITSN2, STAT4, RFPL2, CPHXL, ZDHHC17, PNMA3, B3GALNT1, SIDT1, HNRNPU, MIPOL1, ACTR1A, ELP4, CPA6, B4GALNT4, SAP30L, MAK, DUSP1, IFT54, LRTM1, SLC35F1, DENND1B, ZNG1B, WASHC1, EIF2B4, DAPK3, ZFPM2, SENP2, EIF4E1B, ZNF584, AMZ1, GPC1, GFPT2, ZXDC, PTPN13, SMARCAD1, CCDC40, RNF150, SOX4, COPS9, KIAA0825, NRN1, COMMD6, SLC38A2, IQSEC3, SLC44A5, PALM2AKAP2, PELI3, SOX5, NAA38, XRN2, PSMB6, KDM5D, SMPD4, ACSL3, FAM120A, SNAP25, NOVA1, ZNF799, ADGRL1, WASL, CTSA, TLE2, CAMK2B, FRMPD4, TAP1, UBB, MYO9A, NECAB1, MMS22L, LYPD1, NAP1L2, SPOCK1, TRMT11, TRDMT1, DYNC2H1, ABCD3, PTRHD1, ARHGAP29, KANSL1, NFIA, GLG1, SMYD3, TYR, PRSS48, FIP1L1, FRG1, SLC6A1, CLSTN1, BOLA3, SHC3, B2M, C3orf49, DIAPH1, KIFC2, GPR162, BAG6, RBP2, ATP5MK, INPP5E, ZNF41, BAIAP2, LUZP2, SCLT1, NAALAD2, RUFY3, RERG, SNPH, SLC2A13, PYGB, MYO3A, MDH1B, UBL5, GNA11, MCU, ADGRB3, IL1RAP, ANKRD13B, ANGPT2, SUMF1, FNIP1, LRP2BP, TCEAL2, TEX22, AKAP8L, SLC25A22, CCSAP, ITPR1, PEAK1, APOL2, NEDD8, MOCS2, RALYL, KLHL24, BEX3, GABRB1, ZNF414, ZNF664, RHOB, ACKR4, GABRG2, ASPH, LUC7L2, PEX5L, TSBP1, LRRIQ1, LRFN5, GCA, MRGBP, DYNC1I1, EMC1, PIN4, GABARAPL1, ANKRD36, RAB11A, ZC3H8, LIN7A, DZIP3, LRRC17, ZNF253, GPI, ETV5, KCNV2, RITA1, CBLN2, NDUFA1, BOD1, RTF1, ENGASE, MPV17L, LRRC4B, DOK3, CEBPZOS, NAF1, ZNF548, PPP1R16A, PDE5A, TSC22D1, MAPT, CRYBG1, ADAM23, ZNF485, CELSR2, PABPN1, ITGA6, PRR36, RPRD1A, MT-ND2, GNAL, TLCD3B, GPC6, VARS2, GIPC2, RNF34, SELP, VPS37C, GDPD1, DAB2, SGPP2, KCNMB2, MT-ND4L, PIAS3, IQCJ-SCHIP1, CHPF, SLC51A, RAN, BNIP1, MT-CYB, TRAPPC6B, PAK3, SLC1A4, PER1, UTRN, OPRM1, CYP7B1, RPS7, RORA, AMY2B, ZSWIM8, MEOX2, VWA8, RASA1, ALDH1A2, LTB4R, SFXN4, GREM2, ENY2, SHOC1, C5orf22, AGBL1, ST6GALNAC5, ADAM28, GRM7, WNK1, AGBL4, NELL1, CSN1S1, RAB6A, ZNF577, NT5C2, VAMP1, HSPH1, ERCC8, BCL2L14, TRIP11, TNFRSF6B, IL18, PLSCR1, ZNF782, SLC17A7, SLC7A6OS, NDUFV3, PRKG2, MYCBP, JCAD, CTNNAL1, ANKRD36B, UBASH3B, PTBP2, SHANK3, CCDC82, ZNF189, CLCN7, EMC6, CEBPZ, CSMD3, ROBO1, PCDH7, SLC7A5, IMMP2L, FPGT, EPM2A, CHST9, LRRC28, ABCB6, KLC2, CLIP3, RPL14, KCND2, RNF115, TMPRSS11D, NPPC, TOP2B, SLITRK3, RSAD2, AAMDC, ASPNAT, THAP10, MPDZ, BRSK2, CNOT6L, NEXN, LDHA, SLC25A29, OPA1, CALCRL, COX7A2, APC2, PHF3, FBXL13, SARAF, GPR22, SMC2, NR3C1, NALF1, BTF3, EVI2A, DPP10, SEMA3E, NDUFB6, INTS6, VPS29, CORO6, TSHZ1, CAMK1G, FOXP1, ME1, MCUR1, VPS13B, ZMYM6, RSBN1, GP1BB, ADGRB1, POLR2A, IP6K2, RMND5B, P2RX6, MIF, COX7A1, EIF6, DRC2, TZMP1, UCK2, TSLIG2, MLXIPL, GDI1, RAP2A, MCM3, ARL17B, ATG2B, PLXDC2, OR2M3, TMPRSS9, KRCC1, DAB1, KCNAB2, CAPS2, DNM1, SHTN1, ZNF565, DHX9, MAN2C1, LGALS8, CSTF2, MRPS14, LINC02798, PEBP1, EIF4G3, CACNA1E, PCSK2, ARHGEF12, SCAMP5, SLC31A2, GALNT13, NLGN1, DYNLL1, DDX3Y, PTK2B, CCDC30, MAN1A1, ABCG4, TRAPPC5, COX8A, SRP14, ACAN, NOP56, DOCK4, BRINP1, USP33, TUBB4A, PAPSS1, STX19, NDUFC1, ACADVL, LYG2, GUCY1A2, KCNJ15, NUDT4, GPN3, ASB3, USP25, PCBP2, NDUFAB1, TIMP3, ANLN, MTMR1, TSEN15, SPTBN2, PAGR1, PIP4K2A, RNF32, COX7C, FHIT, SUMO1, ANK2, FBN1, SELE, RGL2, GPR137C, MEP1B, SIRPA, APOBEC4, KCNIP4, TMEM64, COL6A1, CRACDL, RPS26, CSGALNACT1, PXYLP1, NDUFB2, F5, ABLIM1, LIFR, NBEAL1, PALLD, NSMF, SPOCK3, NRBF2, SPCS3, RIPPLY2, SEPTIN3, DDX24, KIAA0930, SPATA2, PAF1, UBE2J2, MYL6B, PELI1, COX20, PCLO, RWDD4, EFNB3, DVL1, TXNDC5, ZNF611, HRH3, ERAP1, NCAM2, SPAG5, MT-ND3, LGALS1, RRP9, NDUFA12, GGCX, SLC43A1, VWC2L, SNU13, PSMG4, PYGO2, NEGR1, UGGT2, PRDX2, TMEM63B, CEACAM1, COPS3, C4orf33, CNTN1, POLE4, LPAR6, PKD1, MT-CO1, QKI, ACTA2, NTN1, PALM, SEC16B, PTRH2, PRKD3, ZBTB18, INSYN2B, MT-ND4, TTLL7, SGSM2, BAHD1, ZNF800, NDUFB5, CARHSP1, ENO4, PARP2, NDUFV2, BRWD3, KCNJ9, LIPE, DNAJC1, CC2D2B, PCDH11Y, TRAPPC4, YTHDF1, NCOA5, FUT9, GRIA2, CADM2, AKT3, PICALM, CCDC192, NSL1, MACROD1, CEMIP2, PNISR, IL7, UPP1, TOB2, PPP1R12B, HNRNPA2B1, SORBS2, PACS2, PRSS51, VSTM2B, PDXDC1, NICOL1, THOP1, ZDHHC11B, KCNJ3, NLGN4X, CPB2, HERC3, ATP6V0B, LONRF2, USP45, KCNC1, POP5, EFR3A, BEX4, EHBP1, ZNF256, HARS1, ECM2, ATP2C2, KIAA2012, CEP350, DZIP1L, LRRTM3, STIP1, COL10A1, FZR1, C1orf35, SLC25A5, FLT3, PDE1A, ERG, ZNF793, POLA1, BMP4, SAT1, KCNN2, FANCA, MGST1, DZIP1, CASP3, OPN5, GALNT10, DIRAS2, SPTBN4, SCRT1, MBNL1, DPP7, NDUFB4, PZP, KIAA1958, CNTN5, RSRP1, TUBGCP6, NR3C2, ATP8A1, NRXN3, AGFG1, NEFL, DUSP8, USO1, SLC4A10, PAM, SPAG16, TRMT1L, CIMIP6, THSD4, ULK4, SNX31, ATP2A2, CTTNBP2, P3H2, NTRK2, MLXIP, GNRHR, PRKAR1B, ZEB1, SEC11C, PNMA2, DHX33, RNLS, GTF2I, PRRT2, PIK3C3, ATP5F1C, SRRD, SLC28A2, RAB3A, CDKL1, OSBPL6, VBP1, SLITRK4, RGL1, SNRPE, MAD1L1, NELL2, CNKSR3, GNPDA1, CHORDC1, RFTN1, SELENOS, SCO1, GGA2, FAM161A, IFRD1, TNFSF13B, MAPK10, TAF7L, EFHD2, NBEA, ZCCHC7, ANKRD9, INPP4B, NCDN, NAA15, TENM1, MAGI2, MEIOC, C11orf65, DCDC2B, IFT81, CCDC78, LZTR1, FGF14, PPP3CA, BCAS4, NOSIP, ABCF1, EMC3, TTC29, TMEM232, PPP2R5B, MT-CO2, MAST1, ZNF425, GABRQ, C1QTNF7, SGCZ, RICTOR, PRMT2, ERICH1, EDC4, FN1, RGS6, FZD3, ZC2HC1A, PAWR, C11orf97, DISC1, HID1, PTCHD1, CPPED1, GPATCH2L, TNR, GCSH, PLD5, DMD, DENND2B, LENG8, HSPA1A, TNXB, IGSF21, MTX3, KCNJ13, NPDC1, CPTP, THRB, SCFD2, ST8SIA3, CDC34, STRN4, RPL4, CA10, IFIT2, SLC27A1, CNTLN, CALM2, FHL2, STS, NYAP2, FBXL8, OXSM, ELAPOR2, CDK5RAP3, BCKDHB, KIF26B, FGD6, REDIC1, CEP128, CNKSR2, ZNF91, UBE3A, TPO, CTNNA2, LRRTM1, RPL30, HSPA4L, DYNC2I1, ALG1L2, EIF1B, ZNF223, FNBP1L, RPS28, PARD3, COL24A1, TMEM106B, HOOK2, ANKRD11, SMCO4, YTHDC1, PMPCB, AKAP7, ATP5PF, CDK10, C8orf82, CDC42SE1, PIWIL4, CEP126, GOLGA6L7, USP9X, CCK, DNAJB14, DCX, EIF3J, AHCYL2, TARS3, EFNA5, FNIP2, EIF4A2, R3HDM1, GRIK1, SYN1, SFRP4, RHBDL2, ATP5ME, STXBP1, RAB11B, CUBN, TUBB2A, B3GLCT, GLIPR1L2, CEP70, GABRB2, PLCB4, RNGTT, SELENOH, FGF17, SPRTN, TUB, SLC30A8, CUTC, ADCY2, NDRG4, MCF2L2, ATP13A3, LYRM9, CEND1, PTK2, DPP4, TDRD6, ANKUB1, TBKBP1, ZNF346, SCN2A, PIAS1, CCNC, NRGN, AIG1, ZBTB45, GALNT3, CD151, UQCR11, LBR, ZDHHC3, PCNX1, RDX, GANC, FTCD, KCNB2, SAMD12, MIEN1, CPQ, FAM184B, THSD7A, HAGH, FRMD5, SYCP3, ENO2, TUBB4B, GSE1, CDH18, PPIG, GALNTL6, DGKG, CCDC88A, ARK2C, LMO3, RAB26, MED8, MAP4K3, CALM1, SCN3A, DDT, PAPOLA, LAMB1, ACTB, DDRGK1, SORT1, MICAL3, CNR1, FAR1, C1orf21, PBX1, AKAP19, PURG, TXNDC9, CD59, CEP152, LDB3, CCDC14, ANGPTL2, GARNL3, ZEB2, ZNF638, PHACTR3, ANKS1B, CCDC91, AUP1, TTC9B, CLK1, IGSF10, CLIP4, FTH1, GRIK2, TRPA1, ARHGEF7, RIMKLA, ARHGAP32, ATPAF1, BRD4, FAIM2, RECQL5, TCF4, SYNE1, MBD5, C6orf62, PARP8, PDE1C, DTD1, OLFM3, TDG, FMO5, ADAMTS13, CCN1, AGAP4, PLOD2, PDZRN4, TRHDE, CPLX1, SUN2, GPATCH8, NAV3, TTC7A, RFX4, TCF25, SLC25A4, DMTN, SLITRK5, LYST, MTHFD2, UMAD1, CYP3A5, DUXB, U2SURP, SPMIP2, TSPOAP1, FLRT2, PTPRN, STAT1, KCNQ5, HS6ST2, S100A6, ZNF790, ITGBL1, LASP1NB, CFAP91, DNAI4, TUBA1A, ZMYM2, DLG4, DPY19L2, INTS10, TNKS, NAA16, LIN7C, SYDE2, ARFGEF2, ANO5, SLC60A2, EPB41L1, COBLL1, FSTL5, PLEC, FBXL17, SEPTIN5, SKA3, MICAL2, MAST4, ARL15, DYNC1LI1, RUNX2, RBIS, RNF187, POLQ, PLXNA4, XYLT1, TPP2, ARAP2, KCNS2, GPR171, TXN, IFIT3, RPS6KA5, NEURL4, GJA9, JAKMIP2, BEX2, PYROXD1, CDH12, DYNLL2, RPL38, ROBO2, RFX3, ANKRD26, KMT2C, ACIN1, AFG2A, ZNF623, MRPL33, TRPM3, ERBIN, KCNT2, SGMS2, MLLT3, DIXDC1, MKLN1, CERS5, LGR4, CEMIP, CADPS, WARS1, CACNA2D1, PARK7, LHFPL5, CHDH, MPHOSPH8, GEMIN8, COMMD10, DHX40, ZNF692, MTCP1, EPB41L4B, CSNK1E, HMGCL, RELCH, SPIN2B, NCR3LG1, CCDC144A, RPA3, IFI27L2, NFIC, ZNF285, CWC27, MPP7, NCALD, ACOT13, UQCC3, KBTBD3, CEP44, ASPDH, FAM81B, ANKRD40, MACROD2, SLC9B2, IFT172, ATAD3A, KANK4, AK3, NAIP, INTS11, TBC1D22A, BTD, CRYM, PLEKHA1, CNTN4, SHC2, DAD1, ADORA2A, GPHN, MORF4L2, TRABD, RSL24D1, TMEM220, TAGLN, PRC1, CPLX2, SNCB, MTFR1, EEF1A2, RAB37, TIA1, HDAC9, ITGB1BP1, ZRANB3, TM2D3, AP1G2, NXF1, ADAM7, FHAD1, CAV3, DCUN1D2, CACNB3, RFESD, MPPE1, NECTIN3, COX5B, EPHA5, TPH1, HTR2B, EPB41L3, TEX48, POLA2, NRXN1, MTLN, CDIN1, GYG2, C18orf32, CDC42BPA, ADAP1, GRID2, FAM227B, MAP2K5, ZNF493, MAMSTR, PLS1, SMDT1, NACA, BTBD8, HHIP, RTL1, CLASP1, NDUFB11, UPF3A, LINGO2, ARID5B, POMK, NHS, DGAT2, GLRA2, PIAS2, POMP, MGLL, DNAJB1, HTT, MMP24, ADAMTS19, DMAP1, LRFN2, ATP5MJ, RPL35A, DSCAML1, RTL9, FSIP2, SNTG1, FAM53C, GLIPR1L1, ATP5MC3, UBQLN2, ODAD2, ATRNL1, PCDH15, UBL3, ART3, TMEM65, MEIS2, TSC22D2, GAPDH, CD47, TFDP2, FKBP8, QTMAN, COXFA4, MRPS23, EXTL1, TECTA, ASIC3, AP2M1, RPL10A, MED10, FGF1, MT-CO3, SSUH2, ZFHX2, SRPK1, TRIM46, COPA, BIN1, TMSB10, MICA, LRRC39, TBCK, TOGARAM1, ATF4, BBS9, OR52A1, PGM5, GOLGA4, GOLGA1, HLA-C, FER, GALK2, VPS13A, ZDHHC2, NOP58, STXBP5, GET1, RWDD2B, PILRA, P4HA3, MRPS24, TAFA1, CALN1, ARGLU1, PACRG, KHDRBS2, HSPA13, RHOQ, GPR18, PCM1, GRAMD2B, EPN2, WDR7, EPHA6, BBC3, NOL4, RPS6KC1, RBFOX1, GTF2H1, PIGQ, PPP2R2C, ZNF324, TBPL1, WWC3, TRIM33, RFC3, CDH8, DGKZ, EPB41L2, RFX8, PRCP, GPBP1, RUNX1, DEGS2, INTS7, TMTC2, CYB5B, PKP4, CHKB, GPR39, TENT2, FAM169A, DAAM1, DDX20, ADD3, GYG1, ZBTB32, TRIM5, HTR2C, KLHL14, SCG5, SPATC1, NDUFA11, SF3B3, ELK3, CYB5A, CFTR, TSPAN5, PPFIA4, HERC2, KCND3, PEDS1, UBA5, TRIM2, SYTL2, ANKRD30BL, SLC25A36, STK11IP, PIGC, ARMC3, RHOT2, SLC39A9, SRGAP3, ZNF329, DNAJC4, LXN, MAPK11, SLIT2, AHCYL1, PPP1R15A, CPSF4, PRDX6, WDSUB1, CSMD1, UBE2Q1, ARMCX5, SPCS1, UBR5, MT-ND5, HMGCLL1, PLA2R1, TTN, CROT, PIP5K1C, KIAA0408, SLC5A8, EFHB, THOC2, ARHGAP20, CNTNAP2, LHFPL2, TSPYL4, SSNA1, NOL7, UTY, RPS12, SCN1B, TXNDC15, CPT1B, CDC7, FILIP1L, PLN, CDH7, PPP1R9A, DENND5B, VPS37A, DDX18, NFKBIZ, ARFGAP1, RCC2, SCN9A, COX7B, TMEM145, PDE10A, GUCY1B1, CTNNA3, VWA3A, PDCD7, RC3H1, TUSC3, MTMR11, AGL, TMEFF2, KATNAL2, COX6A1, PTPRD, LZTS3, KAT2B, CSNK2A2IP, CDC42SE2, ITGAV, TENT4B, HINT1, RAB8B, NEK5, COLGALT1, SLC26A5, CHIC1, IGSF8, ZNF2, RXRB, VAT1L, JPT1, SLIRP, RPL11, ZMAT1, BACE2, SLC25A21, BRAF, YWHAB, TOM1L1, CRELD1, PSME2, CCDC88B, DRG1, SH3BGRL2, MCTP1, NLGN4Y, CARTPT, KCNS1, COX6C, HIPK4, MT-ATP6, MRTFB, TOP3B, SLC5A3, BTN2A1, NMT1, CPSF6, FBXL5, NFIX, MAX, ARHGEF6, SELL, MARF1, CTNNA1, PTPN4, BCO1, VIRMA, NPAS3, KAZN, UQCC2, TAPT1, DTNA, PDE4D, RBFOX3, HSD11B1, SLC33A2, ANKRD30B, EWSR1, ZER1, SLC40A1, TMEM123, HAUS7, MTRR, DOCK5, PROS1, RBM14, COL4A3, ZNF148, CKMT1B, CARM1, STAG3, RGS2, DNAJC19, ARHGAP26, DDX39A, ARL3, ARSG, CDIP1, LIN52, AFF3, RRAS2, GGA1, CGGBP1, TRAM1, GSTO1, KIAA1328, PHYKPL, SEMA5A, RAPGEF2, OGN, UNC50, GPRIN1, TRAPPC2L, OR51M1, N4BP2L2, SOX9, STAM2, B3GNT5, PRKCG, PYGL, REC114, RANBP17, GRM5, AP4S1, RBBP7, SLAIN1, PRELID3A, TJP1, MCOLN1, PPM1E, MAPRE2, HSPB1, FGF12, DCAF5, NLRC3, BDH1, XPO1, C1orf115, NRSN1, STT3B, SF3B4, GNAS, HSD3B1, FASTK, SHOC2, CHCHD2, C1orf56, CNOT2, RBMS3, CIT, SPATA6, MRPL54, CCNYL1, ABCA7, EEF1B2, NKAIN2, LYNX1, DYRK1B, TULP3, SLC3A1, JAK2, RHBDD2, LMO7, ZDHHC23, CYP1B1, ZFAND5, SETBP1, NRP1, CXorf38, KCNT1, KLHL7, PPP2R3A, TEDC1, THOC7, SCOC, WASHC4, PKD2L2, DDX51, MTM1, PLCB1, SLC9A6, PPP4R3B, GAS6, PAN3, HEATR1, ADK, SAMD10, PHF20, TIPARP, ZKSCAN1, GSPT1, CCSER1, CHRM3, SH3BGRL3, CCDC24, INSIG2, ACVR1B, DNAJA4, PEG3, ATP5MC1, ARHGAP5, TNNI3K, DLG2, GCNT1, PRB1, RASSF8, RASL10A, HACE1, ADCY1, TPRA1, POU6F2, REXO1, LNPEP, SPHKAP, IQSEC1, LRP8, FBXO16, ACTN1, ADGRL2, SYT7, ANKRD36C, ANGPT1, TMEM132B, COQ10A, NCOA7, SVEP1, GPSM2, WDR82, PTPRK, KLHL29, WDR18, ARMCX3, EPB41L5, ELOVL6, BAALC, SEZ6L2, STMN2, FAM13A, YJEFN3, TIMM17A, USP9Y, PIK3CA, CCN3, IARS1, HFM1, ACAP3, FANCC, PDIA2, CNNM1, SUPT20H, TCHP, RIMS3, RPL41, OVCH1, ZNF804B, C6orf163, IL1RAPL1, TRIM25, SLC12A5, TMED8, TRIM52, PIK3R4, GCHFR, RAVER2, CCPG1, RFLNA, KCNH7, RPL21, STRADB, HCN2, SYNPO2, MAML2, GRIN1, SRI, CBFB, ARHGAP9, NEFM, ZNF385D, ANKRD46, TCERG1, ADAM21, PBX2, ANO3, STX1B, RPS27A, CELF2, PRRC2C, LRRC7, OXNAD1, LRRK2, CSRNP3, IAH1, RIIAD1, ADAMTSL3, FHIP2B, MT-ND1, ATP5MF, NUCLEOLIN, KIZ, ITGA7, P2RY12, FMN1, SLC24A5, SCAMP4, RFNG, MACO1, FSAF1, SORCS2, CCDC92, HAPLN4, TMEM117, ZNF260, LRP1B, EXOC6B, VPS50, CC2D1A, RIMS2, CCNH, DNM3, UBQLN4, FIS1, EVI2B, C8orf33, MDGA2, VDAC1, JAM3, CLUH, ZMIZ2, ATP5IF1, BMP6, EGLN2, AJM1, NRG3, DDX5, CLASP2, PLP1, FKBP5, HIVEP2, NTM, BRD9, CCDC146, AP2S1, GNA14, DPM1, PCMT1, RALGAPA2, ZNF747, HS6ST3, SOD1, SCRN2, RGS7, RBM11, PPP1R9B, YIPF2, CPO, TPPP3, KLHL1, SETD5, LRRTM4, SNUPN, C2CD2, TAF1C, ATP13A2
Column: NIHMS2069122-supplement-7.xlsx-TableS5E-Significant_DE_features_between_ALS-TE_and_control_L5ET_cells

Genes (51): SCOC, BIN1, STAT4, NEFM, ENO2, TAF1C, GPC1, ARHGAP29, RHOT2, CNTN5, KIAA0930, SCRN2, CLCN7, PDE4D, PDZRN4, SGSM2, ADD3, KCNC2, LENG8, PNISR, SLC25A21, NUCLEOLIN, NPDC1, ZDHHC11B, PNMA2, SGCZ, DLGAP2, ZNF385D, PLP1, CALM1, KIFC2, RAB26, ADAMTSL3, TTN, PKD1, ZFPM2, CALM2, ACAP3, CKMT1B, PROS1, TLE2, HERC2, NCOA7, NEFL, CORO6, DUSP1, SEZ6L2, CDK5RAP3, LRP8, BAALC, CDK10
Column: NIHMS2069122-supplement-7.xlsx-TableS5H-Common_significant_DE_features_across_all_subtypes_vs_control_L5ET_cells

Genes (1026): SRRM2, PDCD5, ADGRB1, TXNIP, SEC24B, IGF1R, TECPR2, IK, YTHDC1, NECTIN2, RNF213, RASSF8, ANKH, XPNPEP1, AFTPH, MKLN1, LEMD3, EPS15, MAML3, AKT3, ZNF709, TMCC1, DNM1, BAZ2A, VAV3, TEAD1, ARNT, ZBTB20, AEBP2, LRCH3, AXL, UQCC2, ALG14, APBB3, COX11, RNF10, FASTKD1, RFFL, FASTK, RPL32, CCDC24, TMEM161B, CHORDC1, GLI3, ERBB4, BZW1, HGS, SLC12A9, RPS11, AP1B1, UBAP1, IZUMO4, CYB5B, DEF8, DNAJB2, GPBP1, AP3B1, LPIN1, MBIP, ANKRD44, ZFHX4, ELOVL5, TAB3, CD63, SEC31B, RETREG3, RPLP1, PSMD1, SERPINB9, PCBP2, AASS, EXT1, NACA, GRIK2, BAG3, DIAPH2, CHD7, ATPAF1, RPLP2, ANAPC5, SOX6, ATAD2B, DPY19L3, SERTAD2, INPPL1, PRMT2, FKBP4, ALK, FAM199X, MAF, ACADVL, RPL38, ERCC6, PPP1R1B, SLC44A2, TAPBP, SNX19, GNAQ, SLC35F1, NEK7, TBC1D4, MBNL2, ORC4, ZFR, PROS1, KYAT1, PLCE1, FNDC3B, WDR59, DNMT3A, GABBR1, GSTM3, UBE2Q2, RHOT2, ASCC1, KLF12, PPP1R35, RPS8, TCF12, MCRIP2, BMP7, GPR37L1, MBD5, RPS29, OTUD7B, DNAJB6, LRRC8A, GIGYF1, TATDN3, ZMYM2, ITGAV, RPL11, HSPA4L, MARCHF5, N4BP2L2, SLC38A10, PPP1R13B, ZNF655, SOX2, LDHA, KIF5B, TUBGCP3, MOSMO, DNAJA4, GLI4, ARFGAP2, SUN1, SOS1, PLEKHA6, DNAJC10, TRAF4, LMF2, SEM1, SIRPA, AR, ZSCAN31, SLC2A12, ATAT1, PRR5, ZNF24, EEF1A1, CCDC174, TFCP2L1, TMED8, MIIP, APC, MROH7, NOP58, ACSL3, AKAP9, BRAF, SPOPL, CREM, RAB34, MARCKSL1, RPS21, PSD3, ALDOC, SASH1, ZMAT1, MICAL3, TBL1XR1, PLCD1, PCGF5, SMPD4, ETV5, CPD, TET1, CECR2, MERTK, BIRC6, CALM1, WDR13, ZNF703, CADM1, UBE2H, TRIP12, PRKCA, TRABD, RHBDD2, GPD2, SPPL2A, ZFYVE21, MPST, ASXL1, SMAD2, IL6R, LMO3, FAM181B, SEC14L1, CHN1, CDK9, RUNX1, PLA2G4B, FXR1, RALGAPA1, LGALS3, FYN, GPCPD1, PLP1, GRIK4, ARRB1, SDC2, HLTF, USP47, SLC2A4RG, OGA, LIMCH1, APCDD1, TCF7L2, ZNF160, GAS2L1, RAP1GDS1, MFGE8, AHCYL1, MCL1, KCNA2, SPECC1, RYK, RGS9, HMGB1, PARD3, RBFOX2, SLITRK2, FAM171B, AKAP12, TUBGCP5, PPP1R12A, FOXP1, PAQR8, PTGDS, BRD10, GPI, NFYC, NCAM2, TMEM145, PLIN2, DDX17, RPL5, CRIM1, QKI, CTSA, SUN2, RANBP9, STARD13, MAGI2, PDE4B, FTH1, PPP2R2A, PRDX6, ADAM9, HSPA4, PTPRJ, CGNL1, LMO4, VTA1, SHISA6, YTHDF2, CASTOR2, FAF2, SLC35D1, QTRT1, FERMT2, HEPACAM, P4HA1, LGI4, PPP1R14B, GABRG1, GANAB, GOLPH3, CHST9, PBX1, COX7C, RAB21, CHD2, SESN1, EIF4A1, TLCD5, PTPN9, DENND5B, ARIH1, REV3L, INSR, PDGFC, TTYH1, HSPH1, DYRK1A, ROBO2, ADNP, ZNF44, CTDSPL, ATP5ME, CARD19, TNRC18, GPC5, THAP4, ARHGAP35, COPA, XPO1, TRPM3, FLRT2, ZFAND6, ATG2A, SEPTIN11, ARRDC3, TMEM150C, ACACB, ELL2, PTPN12, ENHO, FBXW5, ERRFI1, BRWD3, PCDHGA10, MISO1, KAT2B, CASTOR1, PCMTD2, LCLAT1, HSF1, PAXBP1, SIK2, FOXJ3, SLC39A13, IRF2BPL, RAPGEF2, ACOT11, ROR1, C1orf54, LDLR, SCD5, RWDD3, ZNF736, S1PR1, PDK2, COL16A1, PCLO, LCA5, NEO1, RFTN2, NFE2L2, RHEB, PELP1, SNX2, UBE2J2, MAPKAPK2, UBE2B, NR2E1, SLC18B1, KLHL24, SLC1A3, IPO13, DAAM1, UGP2, STX2, GAS2, MDM4, GOLGA8A, USPL1, MKNK2, THRB, HSPA1A, TSC22D4, MAP4K4, UBE2G1, CTSD, PPP3CA, LENG8, TFG, PFKFB2, CLIP4, ANKDD1A, PTPN4, MAGED1, SNTA1, RABGAP1, SUPT20H, B4GALNT4, PLIN5, NCSTN, SLC1A4, MYRIP, TUBA1B, TUBGCP2, LONRF1, MAST4, MOB4, ZC3H12C, POLR2H, COL21A1, EPHX1, POLDIP3, HSPE1, PER2, ZBTB16, CEP350, RPL22, SGMS1, RGCC, AGAP4, RPL37, PNISR, NAA50, TCF4, VPS54, TAF1C, LCNL1, MTSS2, NEMF, NBPF9, SESN3, STAM2, MRPS6, DHX15, CYFIP2, BACH2, UBE2D3, WBP2, TSC22D1, RHOB, NTM, TRA2B, IGFBP5, RPL30, EDC4, TULP3, SNX1, ABR, DDAH2, SGCD, SLC35G2, GRN, DNMT1, COL5A3, UNG, CNOT4, PRCP, TRIL, GATAD1, RUFY3, UBE2E1, FBXL20, CELF2, DRC9, HSPA1B, RAB5B, APP, CLDN12, TJP1, ZFAND3, CLCN5, TUG1, SNRPN, CDIP1, SCAMP5, MTCL2, RXRA, PDS5B, MAP4, GAB2, UBE2W, ACACA, TP53I13, CBFB, NFATC3, CCDC91, SDC4, PCCA, PDZD2, KCTD3, COL6A1, LPIN3, NFAT5, S100A16, DDX24, ZIC2, MCTS1, RPS6KB1, TRPS1, DENND4C, RBM14, PLXNB2, OSBPL6, HTRA1, CBARP, PLBD2, LIN52, JMJD1C, ESRRG, TET3, BAZ2B, USP53, RIDA, DDX5, ERI2, PPP1R3E, RAB3IP, TBC1D10A, NRGN, AK3, PPM1B, SOX5, TOPORS, TENT4B, ADAMTS13, ZC2HC1A, PHIP, KDM7A, SLC35H1, ZNF345, NCOA7, SCFD1, ADD1, GABPA, MLLT3, WFS1, ADRB1, MAP6, KMT2C, FHIP1B, RAPGEF3, PAPLN, CHERP, MXI1, NPAS3, SOD3, NCOA5, B2M, KDM4B, CRLF1, STOX1, SHPRH, UBE2V1, SERPINH1, DLL1, NECTIN3, ZCCHC2, PTOV1, HSPD1, UBE2E2, PSME4, ZNF521, EFNA5, CADM2, BCAT2, PPP5C, CBX5, PGGHG, NTNG1, RAB30, SLC25A1, GBA2, OSBPL3, GALNT18, DCHS1, RPL39, YTHDF3, PABPN1, WDR41, NOTCH2, PICALM, RPS13, KIFC2, UBR2, PRPF31, RASD1, UQCRB, IQCJ-SCHIP1, PEX2, HSP90AA1, STAT1, GABRB1, SIPA1L2, HNRNPC, RPL35A, UBE2E3, JUND, NPM1, TRIM33, SWAP70, KANSL1L, SPRED2, PHYKPL, MTRR, CCND3, HIPK1, TF, NCOA1, OPHN1, RPL34, MED13, AGT, MED13L, RPS15, ANKZF1, TOX, STARD3, RPL28, BTD, NDST1, ENGASE, NISCH, ZNF277, RWDD1, PDE3B, ATP1A2, ABHD3, ARID1B, ATF2, GAS7, IDH1, CDH2, HNRNPDL, LARS1, HSD17B7, PITPNC1, EIF2S2, TRIM9, ARID4A, USP24, CCN1, RNF19A, JARID2, ATOSB, GOSR1, ARHGAP26, MBOAT2, WAC, INTS6, WASF2, RB1CC1, PCM1, PCTP, MMP28, ARID2, NPC1, FOXO3, MGLL, DCUN1D1, OSBPL9, FHIT, RC3H1, PUM1, BMPR1B, FBRSL1, DDAH1, PON2, KMT2E, FGD4, NT5C2, CHST11, RAP1A, PRKDC, ATXN1, MCU, CCNG2, NICOL1, DNAJB1, FNTA, THOC2, ATP10D, ARHGAP31, THRA, HMGB2, SELENOO, RBPMS, ARMCX5-GPRASP2, FBXO11, ADGRB3, NFKBIZ, ACSS1, ARHGEF7, SALL3, HERC2, RPL36, RHOBTB3, ARID4B, TMEM259, RFX3, ANKRD17, LPP, AGAP1, ZC3H6, PPP6R3, NUDT16L1, NRIP1, DNAJC1, LHX2, HSPB1, ATE1, SMURF1, CPEB3, MBNL1, WDR6, PDE8A, LRCH1, ADGRL3, PDLIM5, GSK3B, ZNF98, SLC20A1, DLG4, FASN, UNC80, RARS2, PHC3, APAF1, PTMA, MRTFA, MOK, XPR1, ARHGAP32, TBC1D22A, SP4, SSBP2, SLF1, NPL, RHOT1, PPP2R5A, IST1, LRRTM4, SOX21, GPBP1L1, B3GAT3, FDFT1, MAP1B, MGAT4C, NIPBL, CREBBP, EPS8, RHOBTB2, PRICKLE2, BAHD1, DDR1, RPL36A, ZNF274, ADCY3, RHBDD3, GRIN2C, MARK3, IKZF2, MT1G, UBAP2L, AGPAT3, TPP1, DERL2, RGS11, PAMR1, RPS4X, CEBPB, SLC20A2, ELOVL6, CSRP1, FMNL3, NBPF19, NCOA2, SLC25A43, EPB41L5, PMP22, NDRG2, PUM2, BIRC2, AP2B1, GPRC5B, SLC27A1, MXD4, SNAP23, KAT2A, CNTFR, NR3C2, DIPK1B, PCMTD1, KIZ, RGL2, GPATCH2, MAPK10, MARCHF7, HIBADH, NUP188, BUB3, PALM, ING5, NR4A2, FADS3, SLAIN2, BSG, SHISA4, LSAMP, PRP4K, TUBGCP6, NOTCH2NLC, CCAR1, CTH, ATP6V1H, VPS13C, PRTG, LMBR1L, CACUL1, TCTN3, PPDPF, ELOVL2, RIPOR1, GPRC5C, AKAP13, SNRNP70, LSM14A, PTK2, KRCC1, KNDC1, SRSF6, PRKAA1, ZDHHC20, METRN, PLEKHG3, ATXN10, RAB4A, PTBP3, CALM3, PCDH9, BLTP1, LEPROT, PRAG1, ARL15, EPOR, RBM28, LRRC37A3, USP3, RPS12, GATAD2B, BRINP3, RPL27, AAMP, KCNMA1, TMEM94, JMY, MRPL41, HIBCH, DCTN4, PTDSS2, PLPP3, BBS9, MNAT1, GNB2, TRIP6, CDH20, SH3BGR, SMARCA2, CBFA2T2, TTC28, DNAJC15, MGST1, AUP1, PIK3CA, JUNB, SMARCD2, VSIR, PI4K2B, CSNK1A1, MATCAP1, ELF2, SOX8, ZNF700, PPP3R1, OGT, RORA, ARHGAP5, SAMTOR, KDM5A, MID1, CARMIL1, CDK14, ANKRA2, PIEZO1, FOXN2, TUBB4A, SUGP2, USP7, RBM5, HIF3A, CAPZA1, ADNP2, CYBRD1, BDH2, CREBRF, TMEM165, RPL37A, SKI, CADPS2, BTBD9, ARID5B, GCDH, HAGHL, PDCD7, AGL, PLPP5, LHFPL6, RSRP1, CASKIN2, FMR1, NEDD4L, PIGQ, SUPT16H, RPL35, DCXR, SLC38A3, CD47, SLC25A46, TMT1A, NFIA, DAZAP1, TAOK1, PTGES3, SOX9, ECHDC2, PSME2, RYBP, NXN, NELL2, MTMR10, EIF4EBP2, SS18, ARAP2, TNIK, AKAP10, NF1, CPED1, NRG3, NTNG2, HSPA2, SLC25A39, MRPL19, ATOSA, CBLB, EFHC2, MOB1B, IQCE, CTNNB1, ZFTRAF1, MRO, IDS, RTN1, TAB2, CNOT2, OSER1, SLC25A48, PPP4R2, VPS36, RICTOR, GLDC, FKBP5, MIB1, LGR4, PLEKHA7, PIGC, GRINA, FXYD1, EPHB1, ROBO3, PCDH17, MIDN, TIMP2, OGDHL, MXD1, ITPRID2, EMD, CSMD1, RANBP3L, SLC4A4, SETD5, ATP2C1, NUCLEOLIN, FOXG1, LMBRD1, NCAN, PNN, EPS15L1, SPPL3, MTX2, AK9, FBXL14, NSRP1, GSTM5, CDK5RAP3, BLTP2, ABHD17B, CSNK1E, SH3RF1, ANKRD13C, SEC11C, BCAS3, RSPRY1, BAG6, KIF6, SLC5A3, PIAS1, ABCA2, TUBB2B, LRP1B, MEIS2, CABLES1, DGKB, AP1G1, ATP5F1E, TRPM7, JAK1, RNF182
Column: NIHMS2069122-supplement-8.xlsx-TableS6H-Common_significant_DE_features_across_all_subtypes_vs_control_astrocytes

Paper: PMC12011103 (part 4 of 6)
